Paper: PMC8368036
Gene lists read by software from the paper's tables and supplementary files (Rummagene). Names were converted to human gene symbols, whatever the organism studied; row order is not kept.

Column: 41598_2021_95970_MOESM1_ESM.docx-9-Locus
Caption: Using the GLGC GWAS meta-analyses14 and all afterwards published large-scale GWA**S1**  Supplementary Information
Genes (47): SORT1, MAFB, LDLR, TOP1, DLG4, CMTM6, UBXN2B, ZPR1, ANGPTL3, SNX5, BRCA2, TIMD4, ACAD11, FADS1, MTMR3, FRK, ST3GAL4, GPAM, MACO1, HLA-DRA, NYNRIN, RP1, MYLIP, HMGCR, DNAH11, APOB, VLDLR, PLEC, PPARA, EHBP1, FN1, DOK7, INSIG2, PCSK9, APOE, EFCAB13, HFE, CILP2, HPR, CETP, TRIB1, ANXA9, BRAP, SPTLC3, SLC22A1, NPC1L1, CSNK1G3

Column: 41598_2021_95970_MOESM1_ESM.docx-10-Locus
Caption: Using the GLGC GWAS meta-analyses14 and all afterwards published large-scale GWA**S1**  Supplementary Information
Genes (63): PGS1, RBM5, AMPD3, STARD3, ATG7, ADH5, ARL15, SBNO1, SETD2, ZNF648, HAS1, PPP1R3B, CMIP, PEPD, MLXIPL, PLTP, LILRA3, KAT5, SLC39A8, DAGLB, TRIB1, APOA1, ABCA1, FAM13A, IKZF1, LACTB, MC4R, HNF4A, ANGPTL8, SNX13, IRS1, PDE3A, ABCA8, FTO, KLF14, SCARB1, LCAT, LPL, GSK3B, GALNT2, STAB1, UBE3B, OR4C46, RSPO3, ANGPTL4, TTC39B, SMIM20, VEGFA, LRP1, PABPC4, CPS1, LRP4, LIPC, UBASH3B, APOE, CETP, UBE2L3, ANGPTL1, COBLL1, ZNF664, ACAD11, TRPS1, TMEM176A

Column: 41598_2021_95970_MOESM1_ESM.docx-11-Locus
Caption: Using the GLGC GWAS meta-analyses14 and all afterwards published large-scale GWA**S1**  Supplementary Information
Genes (59): PCSK9, ANGPTL3, DOK7, HNF4A, ABCA1, LDLR, SPTY2D1, RAB3GAP1, CILP2, FAM117B, BRAP, RP1, PXK, PPARA, GCKR, LIPC, HMGCR, PHLDB1, RAF1, APOB, HPR, CETP, TRIB1, ERGIC3, KCNK17, GPR146, GPAM, UBXN2B, HFE, EFCAB13, DNAH11, DLG4, INSIG2, HLA-DRA, SORT1, ASAP3, MAFB, HBS1L, APOE, MYLIP, ZPR1, TIMD4, ST3GAL4, CSNK1G3, MACO1, TOM1, PLEC, TTC39B, SLC22A1, FRK, UBASH3B, ABCB11, NPC1L1, EVI5, CMTM6, ILRUN, TOP1, FADS1, VLDLR
